Paper: PMC6348636
Source: Rummagene, which extracts columns of genes from supplementary tables. Genes are given as human symbols even where the study used another organism, and not in the table's order.

Column: 12920_2019_475_MOESM2_ESM.docx-0-Gene_Symbol
Caption: Using the rigorous filtering pipeline, we identified 65 rare heterozygous mutations of 4**2**  Rare or novel mutations identified in severe microtia-astresia patients. Rare mutations were filtered with a minor allele frequency < 0.5% in the 1000 Genomes (1KG) Project, and < 1% in Exome Sequencing Project (ESP6500) and the Genome Aggregation Database (gnomAD). (DOCX 36 kb)
Genes (36): ATRX B3GLCT COL4A3 CRPPA CYP26B1 FAT4 FKTN FRAS1 FREM2 GDF6 GLI3 GLIS2 GRIP1 HMX1 HOXA3 KANK3 KAT6B KMT2D LMBRD1 MED12 ORC1 OTOG PAX8 PCNT PJVK PLEC POMT1 POMT2 RARG SFXN3 SIX4 SIX5 SKIC3 SLC1A5 TP63 USH2A

Column: 12920_2019_475_MOESM5_ESM.docx-0-Gene
Caption: O-mannosyltransferase 1 were identified as significantly associated with severe microtia-atresia (Table 3, Additional file **5**)  Results of gene-based, low-frequency variant association tests. For the low-frequency variants (MAF < 0.01 in the 1KG Project), the SKAT-O method was used to explore whether the burden of these variants in any of the tested genes was higher in microtia patients compared with controls, with significance level = 7.81 × 10− 4. (DOCX 20 kb)
Genes (64): ABHD5 ATRX CDC6 CDT1 CLPP COL11A1 COL4A3 COL4A4 CRPPA CYP26B1 DCHS1 DLK1 EYA1 FAT4 FKTN FOXI1 FRAS1 FREM2 GABRD GATA1 GBA1 GDF6 GLI3 GRIP1 HMX1 HOXA1 HSD17B4 KAT6B KMT2D LARS2 LMBRD1 MBD5 MED12 MITF NIN ORC1 PAX3 PAX8 PCDH15 PCNT PDZD7 PLEC POMT1 POMT2 PRDM16 RTL1 SALL1 SEMA3E SIX2 SIX4 SIX5 SKI SKIC3 SLC26A4 SLC2A9 SOX8 TBX1 TP63 TRPS1 TWIST1 USH1G USH2A WFS1 WHRN

Column: 12920_2019_475_MOESM4_ESM.xlsx-Sheet1-Gene_Symbol
Caption: for single variants that might increase microtia-atresia risk. Using a Bonferroni-corrected significance level of **4**  Individual variant-association test results. For the common variants ((MAF ≥ 0.01 in the 1KG Project)), the Plink software was used to search for single variants that might increase microtia-atresia risk. The Bonferroni-corrected significance level (P = 4.95 × 10− 5) was used to identify the significant variants. (XLSX 113 kb)
Genes (116): ABHD5 AMER1 ATRX B3GAT3 BMP4 BMP5 CDC6 CDT1 CHD7 CHST3 CHUK CIB2 CLRN1 COL11A1 COL2A1 COL4A3 COL4A4 COL4A5 COL9A1 CRPPA CYP26B1 DCHS1 DHODH DLK1 EDN1 EDNRA EDNRB EFTUD2 EVC EYA1 FAT4 FGF3 FGFR2 FKRP FKTN FOXI1 FRAS1 FREM2 GABRD GATA1 GBA1 GDF6 GLI3 GRIP1 GSC HMX1 HOXA1 HOXA2 HSD17B4 IRF6 KAT6B KCNAB2 KCNJ10 KCTD1 KDM6A KMT2D LARGE1 LARS2 LMBRD1 MBD5 MED12 MITF NDP NIN NKX3-2 ORC1 ORC4 ORC6 PAX3 PAX8 PCDH15 PCNT PDZD7 PLEC POC1A POLR1C POLR1D POMT1 POMT2 PRDM16 PRKCZ PRRX1 PRRX2 RARA RBM10 RPS28 RTL1 SALL1 SEMA3E SF3B4 SIX1 SIX2 SIX4 SIX5 SKI SKIC3 SLC26A4 SLC2A9 SMAD4 SOX8 TBX1 TBX15 TCOF1 TFAP2A TP63 TRPS1 TWIST1 TWSG1 USH1C USH1G USH2A VRK1 WFS1 WHRN WNT3 WNT5A

Column: 12920_2019_475_MOESM1_ESM.docx-0-Gene_symbol
Caption: we also selected several genes associated with inner ear deformities. Ultimately, the panel contains **1**  Summary of the 131 targeted genes. The “Gene symbol”, “Accession number”, “Size of gene (bp)”, “Size of gene exons (bp)”, “Inheritance”, “Human syndrome” were included in the table. (DOCX 33 kb)
Genes (126): ABHD5 AMER1 ATRX B3GAT3 B3GLCT BMP4 BMP5 CDC6 CDT1 CHD7 CHST3 CHUK CIB2 CLPP CLRN1 COL11A1 COL2A1 COL4A3 COL4A4 COL4A5 COL9A1 CRPPA CYP26B1 DCHS1 DHODH DLK1 DLX5 EDN1 EDNRA EDNRB EFTUD2 EVC EYA1 FAT4 FGF10 FGF3 FGF8 FGFR2 FKRP FKTN FOXI1 FRAS1 FREM2 GABRD GATA1 GBA1 GDF6 GLI3 GRIP1 GSC HARS2 HMX1 HOXA1 HOXA2 HOXB6 HSD17B4 IRF6 KAT6B KCNAB2 KCNJ10 KCTD1 KDM6A KMT2D LARGE1 LARS2 LMBRD1 MBD5 MED12 MITF NDP NIN ORC1 ORC4 ORC6 OSR1 PAM16 PAX3 PAX8 PCDH15 PCNT PDZD7 PLEC POC1A POLR1C POLR1D POMT1 POMT2 PRDM16 PRKCZ PRKRA PRRX1 PRRX2 RARA RBM10 RPS28 RTL1 SALL1 SEMA3E SF3B4 SIX1 SIX2 SIX4 SIX5 SKI SKIC3 SLC26A4 SLC2A9 SMAD4 SNAI2 SOX8 TBX1 TBX15 TCOF1 TFAP2A TP63 TRPS1 TWIST1 TWSG1 USH1C USH1G USH2A VRK1 WFS1 WHRN WNT3 WNT5A
